Paper: PMC10826703
Source: Rummagene, which extracts columns of genes from supplementary tables. Genes are given as human symbols even where the study used another organism, and not in the table's order.

Column: fvets-10-1297430.nxml-Table_4-Function_Gait_qualitative_evaluation_level
Genes (10): F5, F7, F9, F8, F10, F11, ATP5PF, F3, F2, F12
